Paper: PMC10695112
Gene lists read by software from the paper's tables and supplementary files (Rummagene). Names were converted to human gene symbols, whatever the organism studied; row order is not kept.

Column: peerj-11-16426-s001.xlsx-Differential_proteins_in_U251-SYMBOL
Caption: in the U87 group, of which U87-TMZ upregulated 386 proteins and down-regulated 290 (see **Data S1**)  A total of 676 differentially expressed proteins were detected in the U87 group, of which U87-TMZ upregulated 386 proteins and down-regulated 290  Click here for additional data file
Genes (1401): VCL ZPR1 PRKCA STAT3 HINT1 ARHGEF10L HSDL2 HINT3 PLEC TMCO1 MVB12A GPD2 CYFIP1 EGLN1 RHOT1 PPAT RAB11FIP5 IRF5 GNA11 UBAP1 ESD AKR7A2 TCAF1 MEPCE PWP2 POMP ATP1B1 TMX3 NEDD4L NOTCH3 AGTRAP HSP90B1 ALDH6A1 FTH1 QKI LRP1 AURKB CHUK FDFT1 TPR ARRB2 MARK3 DCTN2 CBL FHOD1 CKB COX20 KHDRBS3 TMEM97 RAB31 RAPH1 ATP5MF ARPC5L FBXL18 GART HDGFL2 ETHE1 PRPF38B TMEM165 FCSK PSMA3 RCL1 UAP1L1 RPA2 TTLL12 ROCK1 NCBP2 RNF213 UBE2V1 RPS8 SPECC1 NDUFA5 ACTR10 CROCC LAMTOR2 LRPAP1 TRIM65 VPS39 ADPGK CORO1A PITPNA PPP1R13L SNRPF LOC102724197 ARHGEF2 DERPC PGS1 PFAS KPNA6 PPIL3 ZC3H18 RTCA MTAP SARNP TRIP13 FNDC3A GPKOW MYH14 NHP2 ACADL ARL2BP MISP TRMT112 UFL1 LANCL1 TUBB RER1 FOXRED1 RTL8C RDX TPBG SLC25A5 RWDD1 GOT1 PAFAH1B2 USP48 WASHC4 BCAT1 LGALS3BP RPL27 FAHD1 PSMA4 UBXN6 PROCR JPT1 SLK KEAP1 S100A13 PPIF TMSB4X UBE2R2 REL PEX1 MESD UTP4 HMGB2 NPLOC4 VDAC3 CARHSP1 DHX36 GSS GIT2 TXNDC12 UTP3 COX5A COG5 ERLIN1 ENDOD1 PNP MTMR14 NAP1L4 TXNL1 EXOC2 CLIP1 ARL6IP1 EEF1E1 LIG1 TKT RPS16 ISOC2 HSD17B8 PTBP3 RPL7A DDX6 RHOC CAT EXOSC5 ARF6 FAM114A1 TES DUS3L TUBA4A PRAF2 THOC7 ANP32A RPL14 MBD3 SCRIB RAB3IL1 HLA-B UBE2K RPL35 SNX4 CD59 EMC10 PUM3 LRRFIP1 STOML2 GSDME NME3 TMED5 EIF1 CNDP2 VPS13C STRBP DOK3 SUZ12 ADSS1 LMAN2 TTF2 UBA6 XPNPEP3 PKN2 USP14 ABRACL LARP4 LDAH PAICS SLC29A1 TIMM50 GNAI3 NEDD1 EMC2 USP10 ACOD1 NRBP1 IAH1 KIF11 PTRH2 URGCP PIN4 AIP AKR1A1 TOE1 NSUN2 CNNM3 MSH6 ARL6IP5 TSG101 CTNNB1 GOLM1 EXOC8 MLEC RPL13 USP4 ARF4 RTN4 RAB3GAP1 PTGR3 TELO2 USP19 GORASP2 NFATC1 ELP1 TBCC MRPS2 PPP6R2 ELAC2 SEC22B DPM1 MYBBP1A NEDD4 HSPH1 SYNM SUMO1 DDX49 PDS5A MYH10 SUGT1 KCNAB2 MRPL18 MARCKS DDAH1 NDUFB4 MAD1L1 ALDH5A1 TRIR TPD52L2 CLCC1 RPL30 DLAT RALY HK2 YRDC MRPL50 RAB7A FARSB SIK3 LGALS1 XPO5 RPL5 HSD17B13 RPL17 MAPRE1 DDHD2 MROH1 CHTF18 FAF1 SEC23A SNX18 RECQL NUF2 SPART NCKAP1L ZFPL1 UPP1 MACF1 SPHK2 NCEH1 NF2 DUT C12orf57 CYB5B TAGLN2 LTV1 KPNA2 CD70 MRPL47 RPS12 ZFP91 PAK3 SRP14 APPL2 HMOX2 H4C1 PLOD3 CHCHD2 RAB34 CANX VCPIP1 GABPA XPO7 FNTB NOL11 ENO3 SUN1 HNRNPLL MSH2 ATP6V1C1 DNAJA2 PDCD11 SCO1 CCNDBP1 RNPEP METAP1 ATP6V0C GOPC ZC3HC1 ENAH TRAPPC12 GTPBP1 QNG1 MT-ATP6 PPA1 DDX24 VPS35L CYC1 MYO1F RMDN3 ATP5F1A CDK6 IARS1 CASP3 PTMA ERI1 NRDC NUMA1 HGS PAK4 CYBB CSRP2 MMUT PLXNB2 HSPBP1 SLC16A2 HEBP1 C1QBP CTNND1 GDI2 NOL3 THY1 RPL10A SND1 ARL8B SLC3A2 GPD1L NIBAN1 DPYSL3 CBR1 TPI1 LCP1 SNRPA PABPC4 CDK12 EML1 NUDC STAMBP ALDOC NT5DC3 RRAGA DIMT1 RPL3 CCNB1 PIK3R1 ZYX SDHA SLC12A9 FLNB CHLSN BID IQGAP1 NAT10 KATNA1 PPP1R2B VRK1 RAB6B ITGB4 CDV3 IL18 PDIA4 TBL1XR1 NOP2 SMARCD2 NR3C1 VPS11 LCP2 SRSF5 ECI1 TBCE SNRPD1 BABAM2 CERS2 KDM3B MYH9 TRIP6 RPL28 NDUFA13 UFC1 AAR2 CPOX PRKCSH ILF3 YBX3 MAP4 MRPS30 SEC11C LAGE3 PSMG1 LRPPRC SMC6 ACAA1 NUP214 ANXA1 KLC2 PSMD5 MYOF BLMH DLST LAS1L PPP2CA BOLA2 TRAF6 MRPL37 PLOD1 AP1S1 S100A10 IGSF3 EMD GLO1 KRR1 VKORC1 GCDH GSTM3 KIF23 SOD2 PRMT6 ACTR1B DTX2 CSNK2A1 L3HYPDH NLE1 NOL9 RPP30 SLC7A5 SNX17 PLOD2 EEA1 FASTKD2 KYAT3 MSI2 APEX1 GLS ATRX ZNRD2 APEH ARMC6 PXN MMS19 NECTIN4 MYO1B GADD45GIP1 PLPP1 WASL VPS26B NOP14 PSMG2 APP TOR1A VIM SEC16A DUSP12 PPP6R1 CPT2 TUBB3 P3H4 GCA RDH11 CAMK1 STT3A MAVS NPEPPS CPSF4 WDR1 PON2 AKR1B1 NCKAP1 RSL1D1 PNPO GLG1 ANLN RAC1 MFAP1 CHD4 MYO1E AMDHD2 PRKACB CBFB PTGES3 SOAT1 MOCS2 NT5E ATP6V1B2 ENG ALAD U2AF1 PRIM2 ATL2 NUDCD3 COPE SKAP2 MEF2D TARDBP MAP1B CSTF2T SPTBN1 PSMF1 ACAD9 BCLAF1 CRK AIMP2 UCHL1 RPS2 STIM1 MED24 GTPBP4 SCAMP4 TUBG1 TNFAIP2 SHMT2 FBL DHCR24 TXNDC17 PBK ENO2 SRSF9 CDK1 SMAD3 KPNA3 HAUS5 CRYZ LRRC41 ITGA2 GDI1 CDC37 HRAS FAR1 ACADVL EMC1 NR2F1 NCAPD2 PDCD6 NOA1 TXN OTUD4 PPP1R10 RPS3A ISYNA1 PPP2R5A IFI44L DCPH1 GNL3 ERCC2 STOM PRMT5 AGPS GLRX3 NAA10 SYT11 PPT1 DAP3 MTDH RIOX1 PSMD14 AIFM2 FAH DHRS7 UNC93B1 ACTN4 MRPS23 SLC35E1 PLEK FBXO22 CHTOP MCCC2 ILF2 CALU WDFY4 ADD1 RPA1 EML3 YES1 MGAT2 SYPL1 ASPSCR1 TMEM11 GTF2I PELP1 CTDP1 ODR4 THOC2 OAS3 ABHD14B GNE CDK5 ATP6V1A SLC2A1 GLRX5 SLC25A40 MSN RHOG EPHA4 SH3BGRL3 ISY1 ACTN1 NIPSNAP2 NDUFB10 NHERF1 DDT SGSH DCPS GOLGA2 MCM7 ARPC1B HNRNPR PM20D2 PURA HSPA5 ACO2 TOM1L2 FKBP1A PIH1D1 ALDH2 EPS8 PDPR CSTB DDX21 UBE2T CEP41 LLGL1 ACOT7 TPT1 SERPINB6 RBM42 DPP3 GRSF1 TIMM44 LRRC20 EML2 ARFGAP1 SGTA TPP1 ITGAV PLA2G15 EIF4E FASTKD5 MTA1 MRPS31 TUBGCP2 FKBP11 TIMM8A ASNS ASCC2 CHMP4B NAA30 SHTN1 RAB6C CEP97 UBE3C UFD1 IMPA1 SORT1 ATF7IP SAR1A RCC2 CUL4B RAB39A TTI1 PHB2 AP3B1 LTA4H CENPH VWA8 TYMS PIP4P1 RPL34 USO1 STAU1 MPG AVL9 CCDC25 PRPF6 CYB5R3 POLR1E APOE GPX4 SMC4 GFUS ZC3HAV1 UCHL5 TMEM263 PPOX SLC6A11 STXBP1 MAP1LC3B RPL10 RPRD2 OSBP TNS3 OGFR NFS1 RIPK1 SHC1 GARS1 EXOSC1 OSTF1 FERMT2 ATP2A2 DKC1 SNW1 NONO FERMT3 ZNF326 NRXN2 TXNDC9 ACOX1 CAPG P4HA2 ATP6V1G1 RASA1 SVIL PDP2 CD276 SCAMP3 EIF2AK2 NAA50 PDK3 REXO2 H2AC20 HK1 RPS23 TTN MRPL14 OSBPL8 POGLUT3 GBE1 STAT6 SORBS3 MOGS SCO2 IMP3 CENPV PLS3 GMPPB EHD2 SRPRA HSPA13 KIF3A PDCD6IP SH3GLB1 EIF2S1 EIF5 GFPT2 ADGRL2 OCIAD2 GSTK1 GLOD4 BTBD1 EIF4G1 GALNT7 TMEM106B NASP CIAO2A H2AC6 IDH2 STMN1 RPL32 PHF6 TALDO1 CNRIP1 RABEP2 RMDN1 PPP3CB SYAP1 NOP56 ADK UAP1 TOR1AIP1 PRKAR2A AXL ITGB2 SLC25A12 ATP1A3 RACGAP1 SSR3 COMMD3 MGST3 SH3BGRL LAMTOR1 ANP32B BRD2 GOLGB1 DCTD IKBIP SPATS2L RRAGC SUPV3L1 TFCP2 PCYOX1 DHFR ANAPC2 SCAMP1 PPIG EEF1D HNRNPH3 DDAH2 TP53I3 MTX2 RUVBL2 HEATR3 FLOT2 FDXR IQGAP3 DBI CASKIN1 RRM1 BUB1B PYCR3 TACC2 SEC24C NDUFA9 RPL29 PARG SORD RPL18A NIT2 UBE4B VPS35 NDRG1 ACLY SPTAN1 PSMB5 DNAJB11 ANXA11 CBR3 MED1 GLIPR2 ACSL3 NUP50 CFAP298 VAMP8 POGZ HADHA CD63 DCXR THOP1 CLIP2 SYK ERGIC1 NFIC SAMHD1 NARS1 TP53 PCBD1 UQCRC2 FABP7 SLX9 PSMD10 CASP2 STAU2 TGFBI MRPS9 NCF2 RRP1B ANXA2 SERPINE1 QTRT1 TEX10 ARID4A LDHA ERO1B LONP2 LNPEP KNTC1 ISOC1 PYCR1 PFN1 UQCRFS1 RPL8 SH3BP1 HP1BP3 VPS41 CNOT12 MSRA VPS50 SRP19 LGALS3 ANP32E PDCL3 DTD2 SAFB2 MARCKSL1 CTSC PSME1 CAP2 COG3 TOX4 OSTC INTS7 H2BC21 SAAL1 EIF2S2 PPID SLC1A5 GRK2 ATL3 FKBP15 RELA AGFG1 ADNP CKAP5 HDDC2 CNN2 AKAP12 SF1 RNASEH2C RNH1 ITGA6 RANBP9 IGFBP7 ADSS2 INF2 HECTD1 FUBP3 STRN4 RPLP1 NOC4L TTC4 BYSL PTPN6 KLC1 VAV1 GPC4 SRP9 TPM4 SPC25 TAOK3 SRRT MTPN SACK1D IDH1 ANXA6 ALDH16A1 RAB18 HNRNPC DIS3 NAA20 SFXN1 ARHGDIB SRPK2 HSD17B12 ATP6V1D TGM2 CTNNA2 ASPH ATP2B4 PIN1 DENR RPS5 DOCK2 RPL19 IPO4 RPS13 NOP58 FKBP10 PTPN1 SRA1 USP11 MARS1 HSPA4L AFG2A CAMK2B RPL22L1 NT5DC2 PDE1C M6PR SNX3 CEP170 IDH3G TXNRD1 INPP5D GTF2F1 LIMA1 ELP3 MFF SAP130 IRAK1 PCBP1 SEPTIN9 RETREG3 TFRC TACC1 RBMX CWC22 PRRC2B RPS26 GK CCDC124 UBLCP1 DNAJB1 TMUB1 UHRF1 ENSA MRPS26 NISCH PALM2AKAP2 RASSF2 SMTN ACADM NHLRC2 BTF3L4 QARS1 MYO6 CELF2 GSN B3GAT3 RIF1 ARHGAP1 GAPDH HNRNPA3 EFHD2 MAGED1 PHF5A TRAP1 BAG2 SLC25A24 WDR44 CAPN2 APOBEC3C MGST1 UBE2H LRRC59 FDPS CKAP4 ITGAM RBMS1 CNN3 ARHGAP18 AK4 EMC9 TSR1 UBE2G1 ABCC2 G3BP2 CALR GLTP FBXO7 AGK NAA25 NOLC1 MINPP1 MAPRE2 RPL24 RPL13A PGAM5 PRDX4 CSNK2B TUBA1C USP15 RBM47 MAP1S HINT2 TBL2 GAR1 USP5 CCDC22 MPZL1 RPL18 CWC15 SSB SELENOS RPL4 NQO1 PGRMC1 CCAR2 TMEM256 RBM12B ATAD3A SCCPDH SPC24 PPIH FUS NEFL RRP1 AP1M1 S100A16 RRM2 TMEM167A CDC42BPB KHSRP YWHAH CDK5RAP3 HMGA2 KIF2C FANCI NFKB1 PPM1G ATXN10 APOOL RPL11 SAMM50 ARHGAP45 RPS15A ITGB1 PEA15 NUDT21 LSM1 YAP1 PRKAG2 MYDGF STIP1 KLF16 MRPL13 UNC45A IDH3A CPSF7 ATP2B1 BLOC1S2 LIN7C DYNC1LI1 CORO1B GALE PTGES2 TMED7 NIBAN2 BCKDK TECR PAAF1 KANK2 MOB1A IVD RFC2 SCOC HBA1 YARS2 IGF2BP2 DNAJC13 NIF3L1 TRIM26 GIPC1 ITGB5 CTSD LPL MPDU1 LACTB PDLIM5 PEX19 EBP ATP5F1B XPNPEP1 PYGB GLUD1 BAG3 EPDR1 FASN GTF2H4 STT3B PEG10 UGDH CTBP2 MED15 PTGR1 MDC1 ACADS LYPLA1 RPL6 SH3PXD2B ATP6V0D1 PACC1 CTSZ RANBP1 CAPRIN1 RB1 PPP1R14B PDLIM4 CSRP1 MBNL1 ABRAXAS2 IFI16 NBAS NT5DC1 YKT6 RRBP1 CIRBP PCMT1 PRRC2C LAMP2 AP1B1 RBM12 HSD17B10 MRPL23 LUC7L DNAJA1 DYNC1I2 RPL35A DDRGK1 PTK7 ISG15 RTF1 PSTPIP1 ATP5MG IARS2 P4HA1 PSAT1 VAPA SHMT1 ZNF207 POLR2G GSTO1 SUB1 EPB41L2 H1-2 UTP18 PPIB STING1 DECR1 SLC1A4 NCOA5 SSBP1 PLCB3 STBD1 PRNP PTK2B BCAP31 RAB13 TOP2B BUD23 UBE2S PSMD3 ELOB HIBCH CD180 ACAT2 PARVA MAP3K4 TXNDC5 LYN IER3IP1 FUBP1 HOOK3 RPS9 CDC42EP4 SH3GL1 DDX56 HNRNPDL BLOC1S3 ARHGEF1 RPS11 AHCYL1 PSMC1 PLA2G4A CAPN1 TIA1 SLIRP PSME2 UROD SF3B2 TXLNA ZW10 PRKDC WDR77 MVP COLGALT1 SPR DYNLRB1 PELO PRDX3 CUTA FLNA UGT1A7 UBL7 NME1 HSPB1 ZNF408 DNPH1 MYO1C TRIM25 SNX2 TPP2 ATP5PB SRC SRP72 GFM1 VPS18 RAB5A ATP6V1E1 TPMT IGF2R STK26 GATM LPP CTR9 DCTPP1 PVR TACC3 AHNAK SPOUT1 NDUFA10 TRIM28 DBNL CTSA FRG1 PEX11B NELFB HNRNPUL2 FABP5 RPS4X GGH MRPL21 EZR ERBIN HNRNPA1 LONP1 CAPNS1 TERF2IP ELMO1 BCL2L13 PANK2 CC2D1A SLC12A2 CHCHD3 MRPL19 PGRMC2 BRAT1 GANAB GALNT2 EEF1A2 RANGAP1 ABHD10 FKBP9 FLAD1 S100A6 GET4 PON3 RPS19 PAFAH1B3 SRGAP2 ECE1 RABL6 ABCF1 RCN1 GNAI1 SNX5 ATP6V1H HK3 RANBP6 SLC25A10 NCAPG MALT1 NAMPT SLC25A4 MAP7D1 PEX16 MIF GCLM NXN TMSB10 SYMPK ADAR IMPDH1 TBC1D10B ABCE1

Column: peerj-11-16426-s001.xlsx-Differential_proteins_in_U87-SYMBOL
Genes (676): GCLC PAFAH1B2 UNC119B SAE1 LUC7L DPYSL3 SH3PXD2B UGDH HK1 APEX1 RTCA HPGD GGH BAIAP2L1 PECR PLIN2 CIAO2A MAP7D1 ITGA6 HSPE1 ABCD1 POLR1D ERLEC1 MAP2 IRF5 NOP16 UBAP2L ITGA3 GPD2 PSME2 ANXA6 TJP1 GYS1 PRRC2A SERPINH1 MACF1 ANXA11 ACAA1 CUL5 CRIP2 UBA2 SOD2 NUMA1 OSBPL3 YAP1 CD55 WDR41 FHL2 CEBPZ AHCYL2 SAP30BP MIA2 OSGEP ARHGEF2 TSN OGA DPYSL2 NT5DC3 DRAP1 DNM1 XRN2 TBCB THUMPD1 UROD GSN G6PD PICALM GPD1L SEC61B ENAH MISP EGFR CASTOR2 HSD17B8 IDH2 TES CFAP298 PTGES LSM8 THOC3 H1-3 SETD3 RSL1D1 SOX2 ALDH2 RAB12 UCHL3 ANXA3 MAN2B1 AGFG1 ALDH18A1 ADPRS CLDN1 ATG3 ZNF185 NCOA7 SMCHD1 GGCT MSI1 SLC16A1 CYB5A RRAS SCRN3 ABHD10 LAMA5 SUOX AKR1B10 RPL7A COASY FAM169A SQOR PPP1R2B BICC1 PSMB9 SFN NPEPL1 TMEM205 CAV2 OCIAD2 FN3KRP CNTN1 ECI2 C12orf57 AKR1B1 ARPC5L KRT18 PPP1CB SRI MTSS2 HLA-A AKR1A1 DHX37 TGFBI BLMH MYO1E GCAT ITGA2 ADI1 CEND1 ANK1 TMX1 ALDH7A1 CRYZ EPB41 PPP1R14B STAT2 RAB4A HKDC1 NFU1 PTRH2 OPA1 LNPEP TKT SMG8 CDK6 ARFIP2 KPNA3 GCLM NHERF1 GLS USP11 HSPA1L SNTB2 ANXA4 CADM1 PPP1R7 LMO7 CHEK1 FSCN1 CAPN5 PIR CA12 ANKMY2 MCU GNAI2 ARHGAP29 S100A10 VWA8 ECH1 TIMM13 CHUK GNE COIL ABCB10 B4GALT1 MYBBP1A GNS PDLIM1 TMT1A ACAD8 ITGB4 VPS35L AK5 MPRIP RPS6KA3 BLVRB DNAJC3 GPC4 POLRMT BCAT1 HSPBP1 ABCC4 P3H1 ACOT7 PAPSS2 EML4 MUC13 SMN1 ACAD9 ESD CD58 LRRC40 STAT3 SRP9 GALNT7 TPT1 HIGD1A VPS26B NRAS RAB1A RAB31 MTOR QNG1 LYPLAL1 SUN1 CDC42BPA TNFAIP2 HLA-C DCAF8 ENO1 CIC PXN RBP1 P3H4 IL18 CKAP4 RETSAT PLCG1 NIBAN2 RB1 LRPAP1 NNT CNN3 PPME1 MRE11 RCN1 LRRC8D TST FAHD2A RHPN2 PRDX2 ALDH1B1 NT5E CMPK1 GALK1 RPL17 ABRACL TBCD SLX9 PMM2 NELFE POGLUT2 DCBLD2 ADAM10 WRAP53 TKFC AACS UNC45A PDCD2L PON2 NELFB UAP1L1 ARL2BP NKRF CDK4 GALE PFN2 DUSP23 AFG3L2 MCL1 UFC1 GLO1 DSG2 PSMG2 GNAI1 GPRC5A WDR73 NAMPT ARPC2 HSPH1 GMPR2 ATIC GLA HOOK3 ABCC1 PARP1 MSI2 HADH ECE1 BAG3 PSMB8 NTPCR HYOU1 IGFBP4 CD68 JUP SMOX ACSL4 RIPOR1 GSPT2 SHMT2 H1-10 ATP6V1D RCC2 CKMT1A BASP1 CAVIN2 ENG ADPGK GALNT10 SPATS2L TNS4 PHLDA1 TESC LCN2 RANBP6 CYP1B1 PTBP3 DPM1 NAGA PPOX GALM STXBP2 FAM120A FH ACTN4 CYP2S1 SULT1A1 GTF2F2 NUDT1 MYEF2 AK1 RBM26 NES NCAM1 OXSM MFAP1 NSUN5 CTNNB1 LPCAT1 AGPS NEU1 TFRC NUDC TSLIG1 ANO6 NDC80 CACUL1 ENDOD1 LMNB2 MIF PDXK USP3 PLS1 ASNS OTUD6B ANLN SACM1L CMIP CAPZA2 MLKL AVEN NFATC2IP MALT1 DCTN1 CRTAP RNF115 LOC102724197 PFKL DUT HINT1 FAM120C DCAKD ATP1B3 ABCD3 ACADM CIRBP SELENBP1 ASCC2 GJA1 APPL1 TMED9 B3GLCT TGFB2 MUC5AC H1-5 PDLIM5 ANKRD52 WARS1 CPPED1 DHX30 TMOD3 PREPL SORT1 SH3GLB1 SUSD2 PSMG4 AHSA1 PLCG2 TUBA4A MRI1 PRORP ARHGEF12 IFIT5 RABL3 ARMCX3 ZC3HAV1L UNC93B1 HMBS FAM114A2 AMOT EIF5 TRIP6 VAT1 CBFB CD46 RNASEH2C PRKACG LACTB2 ASS1 PPFIA1 LYN CYBA EEA1 CSRP1 SEPTIN8 NOB1 NT5DC1 LAMC1 FNTB MED24 PCYT2 MMUT RABEPK MYO15B EIF4E2 CD9 ACLY SEPTIN11 RPL6 NLRP2 CYB5R3 DPYD AGL PHLDB1 ECPAS PPP2R5C ERCC6L IPO5 HSPA4L TIMM50 ASF1A DPH5 GSS URI1 ABCF2 PSPH SPARC DDAH1 MICOS13 HAT1 ERGIC1 SLC2A1 ACAA2 ALCAM NPM3 KCTD5 SLC12A2 CBR1 ARPC3 PEBP1 RAD21 FLNB ATP5MG LNPK SDF2L1 EPS8L2 AGR2 RRM2B EPS8 FTO RAP1B DDX55 MTMR14 LAMP1 CPLX2 RPL22L1 CORO7 SF3B5 PEA15 DST SHCBP1 P3H2 GCDH SH3GLB2 TWSG1 SPR VAV2 RAB3GAP1 VASP GSTM3 PRCP EFHD2 ALDH1A3 PTK7 TFCP2 MANF TPP2 PYGL UBAP2 GLOD4 FKBP9 EPB41L1 POGLUT3 GCSH CYP24A1 VPS4A CYP51A1 AXL CPS1 IFT25 SRP14 HSPB1 SFXN3 RMDN3 MYH10 RAB3D TRIM16 SCYL1 HLA-B RAPH1 KYNU CTSZ CBX5 MYO1D SLC27A2 FPGS ETHE1 PCK2 MEMO1 RPF2 HGD ACAT1 NOTCH3 PSMD10 CBL HIP1R ARHGAP12 IAH1 SEC22B TOM1L2 PRDX6 ACSL1 ANXA8L1 MINPP1 TSLIG3C XPNPEP1 TP53I3 RIF1 GFAP CPT1A CALD1 BCAR1 TTLL12 LAMB2 NUTF2 PIPOX WDR5 UBE4A INA SARM1 PNP RAB5B GSR DDX21 CAVIN3 FKBP11 CHAF1A NDRG1 RIC8B GCA NUCB1 STK26 RNASEH2A CDC42EP4 TMSB4X SARS1 ABLIM1 CARM1 PDE4DIP METAP1 TOP2A ARPC1A TACC3 LAMB1 PVR UBASH3B ACOT1 SDF2 OAT ABCC3 EHD4 PRMT3 PDE1C CLPTM1 DLST BAX AKR1C2 EPS15L1 ME1 SCRN1 ALDH9A1 ABHD11 KLHDC4 COL6A1 PLOD2 MAP1LC3B GPX8 APOBEC3D PDK1 IGFBP2 CMBL EHD2 CDK7 PHGDH ASPH NME4 RABEP2 SNX8 LDHA GNPNAT1 LSM5 DNPH1 PAK2 PALLD RTN4IP1 IGF2BP3 CEACAM6 STX8 DENND10 ALDH5A1 PKN2 BCKDK ROCK2 SRPRA CAT WDR55 OSTF1 HEXB CALR FABP7 MAP4K4 AP2A2 NLN VIM COL6A2 H1-2 SRC CLCC1 ITGB5 PRXL2A UGT1A7 TBK1 DCTPP1 AKAP12 INF2

Column: peerj-11-16426-s001.xlsx-Upregulated_protein_in_U251-SYMBOL
Genes (465): CAMK1 RCC2 MTX2 SOD2 SPECC1 FERMT3 PIP4P1 VKORC1 USP14 NARS1 PTPN6 RBM42 ADSS1 UTP4 VPS13C ARL8B ASPH RRAGC GPD1L DKC1 HNRNPA3 EXOSC1 RAB31 NOP2 ARL6IP1 RPL19 IDH3A AKR1A1 ERO1B NOP58 RPL3 USP4 ARRB2 BABAM2 GFM1 TIMM8A RPL18A PAFAH1B2 H2AC6 TOP2B UTP18 TMED5 H2AC20 SNRPF CSNK2B PLS3 ARHGDIB PTBP3 TUBA4A VPS26B XPNPEP1 APEX1 ANAPC2 OSTC YWHAH LPL RCL1 UNC93B1 SAP130 CD180 LGALS3 AMDHD2 HSD17B13 ACO2 HK2 HMGB2 RPL8 LDHA LIN7C FCSK XPNPEP3 SNW1 ANP32E NDUFA9 METAP1 THOC7 NLE1 HNRNPLL VAV1 MED15 SNX3 PPIG FNDC3A PPID PPP2R5A ATP1A3 VPS18 SRGAP2 PWP2 ACADL PDCD6 IMPDH1 ATP6V1G1 IMP3 RPS5 IDH3G SRP19 ATP5F1A RPL13A UCHL5 LRRC41 NAA20 STAU2 PDCD11 RPL6 RAB18 PRMT6 SRPRA ZNF408 ARF6 SYK OSTF1 RAB11FIP5 SH3BGRL EML1 USP15 ITGAM ATP6V1A PSMD3 RANBP1 MARCKSL1 RDX PPP3CB GAR1 ALAD PAK3 VAMP8 DIMT1 TMX3 PITPNA SLC25A4 MISP DDHD2 RPL4 EIF2S1 SMAD3 DNAJC13 NAA25 RPL10 RIOX1 PUM3 TARDBP CENPV NFATC1 DTD2 FAF1 WASHC4 UBE4B PTMA LAMTOR2 KRR1 MTA1 SRRT UBE2K NSUN2 ALDOC NOP56 ISYNA1 EFHD2 MIF USP19 GLG1 TES APOE ARHGEF10L RASSF2 RASA1 SH3BP1 LAMTOR1 RPS12 H4C1 RPL18 BYSL EMC2 TPP2 DLAT CORO1A HSP90B1 AHCYL1 RPS16 LYN SAMHD1 ATP6V1B2 CWC15 ODR4 NRXN2 DOK3 CEP97 STOM DDX21 RAB6B PRRC2B GRK2 TMEM167A GALNT7 PHF5A SAMM50 CAMK2B ESD H1-2 CHMP4B SPHK2 VPS35L STT3B VPS41 PSME2 TMED7 PRPF6 INPP5D ALDH6A1 COX5A STING1 ACADS USP5 CELF2 IDH2 REL ELMO1 MEF2D RPL11 PSMD14 TXNL1 PEX11B LUC7L HSD17B8 SLC25A12 PTGR3 CTBP2 COG5 PRDX4 GTPBP1 RPL22L1 TMEM11 RPS11 CAT PACC1 ATP5F1B RPS9 CDC42BPB CIAO2A UBL7 UBAP1 PHF6 TMEM263 APPL2 ATP6V1C1 CHD4 ENO3 VPS39 GALNT2 ADSS2 RPS8 GABPA CHTOP PPP6R2 RHOT1 ATP6V1E1 HK1 FLAD1 NIT2 TAOK3 RPL27 EIF2S2 CSNK2A1 VPS11 NDRG1 FBL PCBP1 RPL5 SLC6A11 DHFR SKAP2 KCNAB2 GMPPB ZFPL1 CWC22 PURA IFI44L PSMA3 RPS19 PDCL3 CNDP2 CYC1 GLRX5 NISCH CLIP1 PYCR3 SSR3 SPOUT1 OAS3 HK3 ARHGAP45 NCBP2 GTF2H4 STXBP1 ELP3 SNX5 RPL24 PLEK RPL13 PSME1 WDFY4 RUVBL2 NFKB1 PON3 IER3IP1 PPP2CA NAA50 SNRPD1 HLA-B RPS26 NCF2 SOAT1 TALDO1 CBL PTGES3 SUMO1 VDAC3 TRAPPC12 THOC2 PDP2 RHOG LIG1 NOP14 RAB3IL1 ACOD1 RPS15A KEAP1 IRF5 LACTB SLC25A40 RPL10A U2AF1 LCP1 ATP6V0D1 SLC25A5 RAB7A KPNA3 RPL14 GK PSTPIP1 DIS3 ABCE1 NAT10 GOT1 RNF213 DDX49 MAGED1 ACAD9 DOCK2 RPL28 HSPBP1 MYO1F PDS5A ERGIC1 LCP2 CCDC22 EML2 MAPRE2 SMARCD2 ISOC1 MRPS9 FTH1 REXO2 ASNS PSMC1 SARNP DYNC1LI1 ATP6V1D ARPC1B FKBP1A RPL35 DCPS CASP3 ATP6V1H SF1 SIK3 CAPG PRPF38B GATM RBM47 RAC1 CYFIP1 RAB3GAP1 ITGB5 ADGRL2 SNX2 PGS1 FRG1 PHB2 DHX36 EIF4E PDK3 RPS2 RPL32 ATRX PRMT5 RPS3A SEC11C ENO2 LRP1 MYO1E ELOB CYBB RPS4X TMCO1 VWA8 BCKDK DNAJB11 ITGB2 ARHGEF1 ABRAXAS2 PLA2G4A UAP1L1 IVD PSMA4 VPS50 PYCR1 SNX4 DDX24 MARK3 OSBPL8 MYBBP1A ATP2A2 HSPA5 RPL34 SHMT2 GSN RPS13 PLA2G15 LONP1 NBAS SRSF5 ATP5PB MTDH STT3A SDHA FKBP11 ARHGEF2 ATP2B1 ALDH2 GLUD1 RPL17 RPL35A SH3BGRL3 RPL30 RRAGA FAR1 NCKAP1L GTPBP4 TGM2 RHOC PEX16 MBNL1 RPL7A TRAP1 NFS1 STAT6 PTK2B ABCC2 UGT1A7 FABP5 QNG1 DLST MROH1

Column: peerj-11-16426-s001.xlsx-Upregulated_protein_in_U87-SYMBOL
Genes (386): NAGA SEC22B PPOX SMCHD1 CUL5 ARPC1A DCAKD DPYD VPS26B LAMA5 MMUT SLC16A1 IFIT5 CYB5R3 FABP7 SFXN3 GCAT RANBP6 DRAP1 CEND1 SRI CDC42BPA PAK2 NUMA1 GYS1 GNS LAMP1 UCHL3 MINPP1 ECI2 PHLDA1 RMDN3 GFAP GGCT ALDH9A1 BAG3 EPS8 SDF2 AMOT MAP4K4 PPP1CB ANLN PIPOX AK5 ABCD1 RAB12 APPL1 SCRN3 GPC4 ARHGEF2 NCAM1 ATG3 ARPC3 IGF2BP3 BCAT1 HINT1 ANKRD52 MRE11 PRCP POGLUT3 HAT1 TACC3 ENAH GALNT7 MALT1 LSM5 SAP30BP COL6A2 EGFR RABL3 SEPTIN8 NDC80 HYOU1 TMSB4X FKBP9 IDH2 PKN2 PICALM HIP1R HLA-B TSN RAD21 CRTAP ARPC2 HSPH1 NOTCH3 CALD1 WDR41 FAM120C CNN3 HSPB1 SARS1 NFATC2IP NEU1 KCTD5 ALDH5A1 SH3GLB2 PXN DHX30 ENG CTNNB1 DPH5 SHMT2 UFC1 SF3B5 AFG3L2 OPA1 RAPH1 PEA15 DCTN1 ARHGEF12 UNC119B SPATS2L RAB1A KLHDC4 C12orf57 SNX8 GCLM CADM1 NUDT1 HADH PSMG2 HOOK3 RAB31 ARMCX3 FAM114A2 CALR PPFIA1 YAP1 CHAF1A MANF NUTF2 FAHD2A ABHD11 CDK4 P3H1 BAX FH EEA1 TPP2 RCC2 NME4 CPT1A EPS15L1 GJA1 LRRC40 MTSS2 ARPC5L ENDOD1 DCAF8 CAPN5 PFKL RRM2B GCSH ABRACL PFN2 BLMH TPT1 POLR1D RIPOR1 PSPH PLCG1 VPS4A ADI1 DPYSL3 EPB41 RNF115 TRIP6 LSM8 NPEPL1 GLS SEC61B ANO6 AXL CAVIN2 MFAP1 ASS1 HIGD1A HSPE1 PDK1 VWA8 RPL22L1 RNASEH2A CDK6 CAVIN3 ABCC4 TKT IRF5 SULT1A1 SUN1 CACUL1 DPYSL2 CMBL IFT25 CIRBP PTK7 ASF1A UROD RAP1B ATP6V1D GSN SPARC GSTM3 B3GLCT RAB3GAP1 ACAT1 OSBPL3 CD9 BCAR1 CBFB UBAP2L ESD CBL CRIP2 MCL1 PSMB8 IPO5 ABHD10 ACADM VAV2 TSLIG1 SARM1 FAM120A GPD2 SCYL1 P3H2 MSI1 ACSL4 CD58 MACF1 MYH10 ARL2BP AACS LAMC1 ACSL1 ATP5MG HLA-C PDLIM1 LAMB2 OAT PRDX6 PPP1R7 NT5DC3 ANK1 RBM26 UGT1A7 HEXB NHERF1 ECPAS ROCK2 GNAI2 CARM1 NIBAN2 HMBS LPCAT1 MSI2 PPME1 NELFE MYEF2 PPP1R14B CBX5 NFU1 PRRC2A BCKDK CMPK1 SEPTIN11 PPP1R2B ECE1 PHGDH POGLUT2 LRRC8D PARP1 ALDH18A1 ABLIM1 H1-5 UAP1L1 HSPA4L FAM169A SACM1L SUOX PDE1C RTCA UBE4A GCA ACAD8 CORO7 SNTB2 GPX8 MAN2B1 P3H4 FTO SH3PXD2B COL6A1 RAB4A FSCN1 WDR5 ABCD3 FPGS ADPRS CKAP4 PRKACG NELFB PAFAH1B2 HK1 DDAH1 GTF2F2 APOBEC3D LNPK AGL VIM TMT1A DNAJC3 DUT TOM1L2 PREPL DST SRP14 SCRN1 GCDH RBP1 RB1 PSMB9 PHLDB1 MYO1D HLA-A NNT SORT1 GGH SRPRA KPNA3 OGA SMN1 ANXA6 AGPS PCYT2 SLC2A1 PEBP1 EHD4 RNASEH2C NDRG1 TWSG1 ACAD9 EIF4E2 TBK1 MAP2 PSMD10 STAT3 PYGL ABCB10 SHCBP1 RABEPK SH3GLB1 SERPINH1 MTOR IGFBP2 SRP9 ACOT7 RAB5B LMNB2 MAP7D1 COASY ANKMY2 TIMM13 ARHGAP29 PALLD AK1 RIC8B S100A10 RIF1 XPNPEP1 GLO1 PDE4DIP NES SOX2 PRDX2 TGFB2 CLCC1 STAT2 CAT MICOS13 NRAS PSMG4 DPM1 ATP1B3 TTLL12 MAP1LC3B

Column: peerj-11-16426-s001.xlsx-Proteins_upregulated_in_2groups-U251; peerj-11-16426-s001.xlsx-Proteins_upregulated_in_2groups-U87; peerj-11-16426-s001.xlsx-Manual_selection-U251; peerj-11-16426-s001.xlsx-Manual_selection-U87
Genes (27): CBL VWA8 CAT RCC2 TPP2 UAP1L1 BCKDK ATP6V1D RPL22L1 SHMT2 KPNA3 GSN ESD IRF5 HLA-B UGT1A7 RAB3GAP1 GALNT7 VPS26B PAFAH1B2 ACAD9 XPNPEP1 NDRG1 HK1 SRPRA RAB31 IDH2
